Source: Rummagene, which extracts columns of genes from supplementary tables. Genes are given as human symbols even where the study used another organism, and not in the table's order.

Genes (20): CTSH, NSFL1C, SERPIND1, RIDA, SERPINA3, ACAN, ORM2, KRT6B, ORM1, DLST, LAMP2, IL6ST, RAD23B, LGMN, MUC5B, PIP, CDHR2, CUTA, TNXB, FN1
Column: fneur-14-1134976.nxml--Unnamed_1
Caption: = 0.016 (CV-ANOVA); the list of proteins included in Model 2 are shown in **Table 1**  Proteins included in Model 2LAMP2DLSTTNXBORM1ORM2CTSHIL6STSERPINA3LGMNPIPFN1ACANNSFL1CRAD23BRIDACUTASERPIND1MUC5BCDHR2KRT6B

Genes (49): TNFRSF12A, SLC44A4, LCN1, MUC6, SIRPA, A1BG, SERPINC1, RNF167, IGFBP3, GP1BA, ORM1, CYB5A, GPNMB, ALCAM, AGER, PTTG1IP, DEFB1, APRT, CDH13, JCHAIN, PLEC, GPRC5A, C1QTNF5, CANX, PAM, FGL2, LRG1, CP, SERPINA7, GLOD4, SPINK1, HSPA9, CDH17, RBP4, TF, VMO1, MINPP1, DCN, HAMP, CDH3, PSMA7, LDLR, THY1, AFM, RAB10, CLEC7A, ORM2, HPD, SERPINA3
Column: Table_1.xlsx-Table_S3-Unnamed_1
Caption: average follow-up was 4.7 ± 0.8 years. Demographic characteristics of subjects are shown in **Supplementary Table 1**  Click here for additional data file

Paper: PMC10061132
